Gene lists read by software from the paper's tables and supplementary files (Rummagene). Names were converted to human gene symbols, whatever the organism studied; row order is not kept.

Genes (8): ARC, BDNF, EGR1, EGR3, GRIN2B, NAB2, NFATC3, NRG1
Column: Table_1.xlsx-Sheet1-Gene
Caption: that demonstrate its genetic association with risk for the illness (summarized in Supplementary Table **S1**)  Supplemental table contains details regarding human variant studies discussed in the review. For each study discussed the associated gene, protein, variant, p value, effect size (if reported), and major findings have been summarized  Click here for additional data file

Genes (7): ARC, BDNF, EGR1, EGR3, NAB2, NFATC3, NRG1
Column: Table_1.xlsx-Sheet1-Protein

Paper: PMC5827560
